Paper: PMC8239959
Gene lists read by software from the paper's tables and supplementary files (Rummagene). Names were converted to human gene symbols, whatever the organism studied; row order is not kept.

Column: sj-docx-3-cll-10.1177_09636897211023474.docx-0-Genes_in_Secretome
Caption: Supplemental Material, sj-docx-3-cll-10.1177_09636897211023474 - Label-Free Quantitative Proteome Profiling of Cerebrospinal Fluid from a Rat Stroke Model with Stem Cell Therapy  Click here for additional data file
Genes (139): A2M, ACTBL2, ACTG1, ADM, AEBP1, AHSG, AKR1B1, ALDOA, APOD, APOE, ARHGDIA, ATP6AP1, ATP6AP2, B2M, B4GAT1, BASP1, C1R, C1S, C3, CALM3, CALR, CAP1, CCN2, CCT7, CD248, CD44, CFH, CFL1, CHI3L1, CLEC3B, CLSTN1, CLU, COL1A1, COL1A2, COL3A1, COTL1, CPE, CST3, CTSA, CTSB, CTSD, CTSL, CTSZ, DAG1, DDT, DPYSL2, ECM1, EFEMP1, EIF5A, ENPP2, FAM20C, FAM3C, FBLN1, FBLN5, FBN1, FKBP1A, FN1, FSTL1, GC, GDI1, GLO1, GLUL, GM2A, GOT1, GPI, GRN, GSN, GSTP1, HEXB, HSPA5, HTRA1, IGFBP2, IGFBP4, IGFBP6, IGFBP7, ITGBL1, ITIH2, ITIH4, ITM2B, LAMA2, LAMC1, LDHB, LGALS1, LGALS3BP, LMAN2, LUM, MAN1A1, MAN2B1, MDH1, MMP2, MRC2, MYDGF, NEO1, NPC2, NUCB1, OAF, OLFML3, P4HB, PAM, PCOLCE, PEBP1, PFN1, PGAM1, PGK1, PGLS, PKM, PLEC, PLTP, PRDX6, PSAP, QSOX1, RARRES2, RPLP1, S100A4, SDF4, SEMA7A, SERPINC1, SERPINF1, SERPINF2, SERPING1, SH3BGRL3, SOD1, SPARC, SPOCK1, SPON1, SPTAN1, TCN2, TF, TIMP2, TKT, TMSB10, TMSB4X, TPI1, TXN, VCP, YWHAG, YWHAH, YWHAQ, YWHAZ
